Paper: PMC8240554
Gene lists read by software from the paper's tables and supplementary files (Rummagene). Names were converted to human gene symbols, whatever the organism studied; row order is not kept.

Column: main.nxml--MS_ion_channel
Caption: Several MS ion channels have been shown to respond to gradients of specific chemoattractants (**Table 1**)  MS ion channels as chemoattractant receptorsTRPC1PDGFFGF-2TRPC6CXCL1CXCL2TRPV2CSFTRPV4
Genes (7): CXCL1, CXCL2, FGF2, TRPC1, TRPC6, TRPV2, TRPV4
